Paper: PMC7476662
Source: Rummagene, which extracts columns of genes from supplementary tables. Genes are given as human symbols even where the study used another organism, and not in the table's order.

Column: iovs-61-11-4.nxml--Target_Genes
Caption: were able to identify miRNAs that may control gene modulation involved in disease pathogenesis. **Table 4**  MicroRNAs Altered in All Three Forms of Uveitis and Their Respective Targeted Genes (for Genes With Prediction Scores of ≥95)LRP6RICTORCEMIP2ANO4ELK4SLC38A4APBB2DNA2BRAFHNRNPH1KDM7AELL2PCNPTET3SORT1IKZF3
Genes (36): ATP6V0A2 B3GNT2 BLID DAB1 DLC1 EIF5A2 FBXW4 FGF14 GPD2 JMJD8 KDM3B KLF4 KLF6 KRTAP9-3 LEF1 LRIT2 LYSMD4 MBNL3 N4BP2 NEURL1B NUDT12 NUP153 PAN3 PKD2L2 PPARGC1B PPIP5K2 RASSF3 SBF2 SENP8 SEZ6L TGFBR1 TNRC6B TXLNG USP1 ZC3H12C ZCRB1

Column: iovs-61-11-4.nxml--Unnamed_2
Genes (31): ABRAXAS2 ADAM23 ANKRD31 AP3S2 ASF1A BCL6 CDH22 CDK8 CFHR5 CHD6 CHST2 CNOT6L CSTF3 DCAF7 DGKH DR1 FBXO21 GALNT2 GALNT4 HMGN3 HTR2C LRP1B MACIR MTMR2 PRKAA1 SCAI TAPT1 UBR3 WIPI1 ZIC3 ZNF441

Column: iovs-61-11-4.nxml--Unnamed_3
Genes (29): AGBL3 AP1AR CHIC2 CHL1 DCAF8 DIO3 DIRAS2 EIF4A2 EMP2 ERBB4 FXR1 GGACT GOLGA1 GORASP2 GRM8 PNISR POC1B-GALNT4 RBFOX1 RGS8 RIMKLB RYR2 SEMA5A SLC6A1 SLC7A11 STRN THEM5 UTY ZDHHC17 ZFPM2

Column: iovs-61-11-4.nxml--Unnamed_4
Genes (28): ANKRD52 B3GNT2 CBLL1 CCNA2 CDK19 CDYL CWC27 DPY19L1 FAS GALE HNRNPR IRGQ KCNMB2 LGALSL LYSMD3 MEF2C MIER3 MRS2 NONO NUTM1 PDSS2 PRICKLE2 PRIM1 PTBP3 RABGGTB TMEM243 YIPF6 ZC3H12B

Column: iovs-61-11-4.nxml--Unnamed_5
Genes (23): ACTR3 ACVRL1 ANXA5 AP1S2 CACNB4 CEP164 CEPT1 CHRM1 CNOT6L COL4A1 FGF13 GBE1 GRM5 KIAA0408 KIF11 MAPK6 MBNL1 STC1 SULT2A1 SYDE1 SYNCRIP TTBK1 ZFPM2

Column: iovs-61-11-4.nxml--Unnamed_6
Genes (23): ACVR2B ARSJ BMP2K CREBZF DCUN1D4 GPR34 HECW2 HNRNPDL HNRNPF IBTK JARID2 KIAA0408 LZTS1 MBL2 NAA50 PAK2 PIK3C2B PSD3 RRAS SNAP25 SNAPC1 TMEM132B TMEM168

Column: iovs-61-11-4.nxml--Unnamed_7
Genes (20): AMMECR1 BARD1 CCDC179 CERS3 EPHA7 EXOC5 FIGNL2 FOXO3 GIPC3 GPR37 ITGAV KCNIP4 KCTD8 MARK1 PRDM11 RADIL SYF2 ZFY ZNF275 ZW10

Column: iovs-61-11-4.nxml--Unnamed_8
Genes (19): ATRX AUTS2 CD200R1 CGGBP1 CPEB3 FGF13 FYTTD1 KPNA3 LRRTM2 MED14 MFHAS1 NCOA2 NECTIN1 NRARP PHKB PPP5C PSMA7 PTPN4 ZFR

Column: iovs-61-11-4.nxml--Unnamed_9
Genes (17): ADGRG2 CEP76 GPR65 HOXA9 KHDRBS3 KHSRP MYT1 NPAS2 RNF145 RORA SLC2A2 SPECC1 SPRY1 TNRC6B TRANK1 TRIO ZNF195

Column: iovs-61-11-4.nxml--Unnamed_10
Genes (16): ANO4 APBB2 BRAF CEMIP2 DNA2 ELK4 ELL2 HNRNPH1 IKZF3 KDM7A LRP6 PCNP RICTOR SLC38A4 SORT1 TET3
